Paper: PMC11306684
Source: Rummagene, which extracts columns of genes from supplementary tables. Genes are given as human symbols even where the study used another organism, and not in the table's order.

Column: MI2024-7275309.nxml-Table_3-Target
Genes (5): PTGER4, MLKL, RIPK3, VDR, RIPK1
